Paper: PMC8534394
Source: Rummagene, which extracts columns of genes from supplementary tables. Genes are given as human symbols even where the study used another organism, and not in the table's order.

Column: diagnostics-11-01836.nxml--Gene_Name
Caption: resulting PTM identifications, modifications associated with oncopathology were not detected in the control group (**Table 1**)  Results of mass spectrometric identification of PTM in proteins present in blood samples from patients with kidney cancerTCOFAKAP9ITAXABCA1JKIP1ACAP1ASPMDYH7SCLT1TENAAPOBRPB1BAPOA1CERUORC3
Genes (8): ABCA1 ACAP1 AKAP9 APOA1 APOB ASPM ORC3 SCLT1
